Paper: PMC7709798
Source: Rummagene, which extracts columns of genes from supplementary tables. Genes are given as human symbols even where the study used another organism, and not in the table's order.

Column: v1.xml-Table_2-Symbol
Genes (31): CXCR4, CXCL1, FN1, CXCL11, PTP4A3, DNAJB6, PTPRM, MMP1, SCNN1G, TPM3, CDH3, IGFBP3, RUNX2, RAP1A, SERPINE1, SOCS3, RIGI, ATF3, IFNAR1, TFPI, AKAP12, DIDO1, RNF41, NEDD9, CTTN, ARRB1, ASNS, SNAI2, MMP13, CXCL8, S100P

Column: v1.xml-Table_3-Symbol
Genes (22): HELLS, ATP5F1E, KMT5B, PARPBP, LIPG, TUBAL3, MAP2K6, DYNC2LI1, PAG1, PTPRM, BOD1L1, GSPT1, CTBS, COG3, WDR76, RBM24, UTP25, HLF, PABIR3, NT5E, ALDH1A3, CBX2
